Gene lists read by software from the paper's tables and supplementary files (Rummagene). Names were converted to human gene symbols, whatever the organism studied; row order is not kept.

Genes (12): CLEC7A, FCGR2A, SOCS3, FCGR3B, CXCR2, PIK3AP1, LYN, NCF2, BCL2A1, IFITM1, FCER1G, ARRB2
Column: main.nxml--Gene_symbol
Caption: activators of neutrophils and B cells, and mediators that dampen cellular responses to hormones (**Table 6**)  Transcripts Correlated With Environmental Enteric Dysfunction by Two Normalization Methods That Also Map to KEGG PathwaysBCL2A1FCGR3BIFITM1FCGR2ANCF2FCER1GLYNCXCR2PIK3AP1CLEC7AARRB2SOCS3

Genes (18): IFI30, CSF3R, LAPTM5, PIK3AP1, LCP1, SLC2A3, AQP9, LYN, MNDA, TAGAP, BCL2A1, SELL, ACSL1, CD53, LYZ, PLEK, SORL1, IL1RN
Column: main.nxml--Target

Paper: PMC4769221
